Paper: PMC9341510 (part 1 of 2)
Gene lists read by software from the paper's tables and supplementary files (Rummagene). Names were converted to human gene symbols, whatever the organism studied; row order is not kept.

Column: supp_gr.276378.121_Supplemental_Table_S13.xlsx-Ovarian_Difference-Gene_Symbol
Caption: Supplemental Material
Genes (1295): CFB, ISCU, CCS, APTX, SPINT2, FKBP9, POLR1E, SAP130, PRKAR1B, PCF11, AARS2, RHOF, PTPRM, RRAGA, CNNM3, ERCC1, RPL37, AGPAT1, GAB2, GALNT4, FBXL18, KLK10, MDC1, ZCRB1, SERPINE2, TUBB, RALA, CDKN2A, C7, PRPF31, PSMG3, BASP1, MCM3AP, SEPTIN10, INTS5, HMGA2, ALDH1B1, DNAJB5, ACTR1B, UGDH, POGLUT3, CCT5, PLAA, HSD17B8, GSTP1, OSBPL3, PPIL3, CLPB, TWSG1, BRD2, SUDS3, KCTD21, CD2AP, PAK1IP1, ATP5MG, MRPS17, LETM1, QDPR, SAE1, GLDC, ARHGEF1, CYBRD1, SCYL1, SP1, MRPS18A, EPB41L3, SMARCD1, C5orf22, CRMP1, KRT5, DARS1, SYMPK, RAI14, GCC2, ITGA6, KCTD10, NUCB1, H2BC1, SYVN1, MRPL32, ATP6V0A2, RAD9A, PSMB8, MRPS5, CCT6A, PPP4R1, DLAT, BTN2A1, BAD, CD63, TPMT, CAPNS1, DAPL1, CAP2, TPM2, NDUFA3, HEMK2, CDKAL1, ZFP91, COX6A1, ZNF428, SSB, TNS1, CAND1, MTMR12, PIP4K2C, SNRPF, ZFPL1, PPP2R1B, COL6A2, GPI, RPLP0, MRPS30, MRPL42, FLOT1, RPS11, RACGAP1, RBMS2, GALNT6, DTNBP1, PSMD1, PTK7, RAB1B, WIPI2, DBNL, CDK2, STIP1, ZNF574, UBE2R2, AGR3, FADS2, CHMP2A, LTBP3, LAP3, ORMDL1, NFIB, FAM76B, ITGB2, IL18, FKBP2, CLP1, GSK3A, CCNT1, CASP8, TSEN34, PRMT1, LIG1, METAP2, KRT4, FMNL2, BZW1, DAGLB, NUMBL, C19orf47, RAB12, NDC80, YKT6, OPA3, GRWD1, NEU1, PSMD9, RBM19, PLEKHF1, CDH6, BZW2, RPA3, ETFB, EIF3K, RCL1, P2RX4, CLTA, FOLR1, COL2A1, PDCD5, SMARCA2, BCAM, UBE2L6, FSCN1, CLASP1, AFAP1, CDC5L, PRKAG1, WIPF1, FKBP11, LENG8, FASTKD4, POLA2, DPF2, ERCC2, NOC4L, ATP5ME, RFC1, KLK8, TRA2A, HLA-DMA, CPNE8, SLC29A1, LIMA1, SERPING1, FASTKD2, PRKD2, PCP4, PPFIA1, FBL, ETHE1, TSFM, TUBA4A, INTS15, PURB, PUS1, STAM2, POFUT2, APLP2, WDR74, NUP42, NARS2, ST14, FARP2, ERMP1, NACA, SSR1, PGK2, RIGI, BKGD, EEA1, PTTG1IP, SF1, TRIM38, FHL2, NUDT1, STRN4, MSI1, LSM14A, SKIC2, WDR70, PDCL3, GYS1, ISOC2, H1-3, DNPEP, SP110, PWP1, LSS, KRT2, MMUT, CLC, NNT, GRHPR, SLC25A12, STX5, THYN1, HNRNPL, SRPK1, AKT1S1, LYZ, WFS1, ARHGEF12, NDUFV2, AGPS, TRIM28, WDR12, NIF3L1, DOP1B, CUL7, RABAC1, RAB4B, MYL6B, PPHLN1, FEN1, CDC42BPG, BCL9L, PEBP1, ACADS, RBPJ, MVK, CLPTM1L, TUT1, IGFBP2, COL5A2, STX3, HSPA8, RNF214, STX18, SCGB2A1, CLIC5, OXCT1, CASP1, ATXN2, BTN3A3, ATG2A, EIF3B, LY75, COL6A3, ITGB6, EML2, CDC37L1, RPS6, MRPS24, PRPF40A, CTBP1, RDH13, HDAC4, SLC44A4, ACO1, HSPBP1, TMEM135, EHD1, NT5DC3, TM7SF2, SERPINB9, GNL1, TRIP13, PPTC7, TARBP2, PTGES3, SHMT2, SART3, HNRNPA2B1, H1-1, POLR2D, PPP2R1A, ATG4B, ZNF664, BPHL, TRIP12, CUL3, PSMA2, SART1, VARS1, ENPP4, IRAK4, MEN1, GPNMB, DOCK8, EHBP1L1, GPC1, H2AX, EFEMP2, AIP, IFT74, LRRFIP1, MAPK14, PLXNC1, COPZ1, IFIH1, SERPINB1, HYOU1, SLC1A5, DNAJC10, MON2, TSPAN13, LARP4, ZNF740, BCAT2, USP25, CNOT3, ZCCHC8, PYGM, REXO2, COX5B, PA2G4, HMGCS1, ME3, UBR2, TPCN1, SNX15, FADS3, ZFR, GUF1, DPAGT1, APOC3, CHORDC1, HIP1R, SNRPA, RAB3IP, MRPS6, RELA, RPS25, ABI2, BCKDHA, AAAS, DIS3L2, KRT8, PSMD14, TAGLN, DENR, CFAP298, CLPTM1, ARF3, KRR1, TUBA1C, H1-5, VPS33A, NCK2, CCT2, MCM6, TAOK3, OAS3, TANK, TSN, PTMA, HMGN4, HNRNPA1, PPP1R14A, WDR33, GMDS, PDXK, NDUFA10, VEZT, APAF1, C1QTNF5, CLNS1A, NFX1, ENDOD1, SNX8, BAX, CNTN1, CDYL, IDUA, UBE2N, RSF1, RPL31, VAPA, BIN2, RELB, PPP1R12A, CPM, MAD1L1, ANAPC4, KIF5C, COXFA4, MRPL16, SLC34A2, U2AF1, KLC3, CD38, ITSN1, TMT1A, UBE2S, KDELR1, KRT18, CCDC8, HIBCH, EPN1, DHCR7, TIMM10, GLTP, ZNF318, TWF1, BUD13, PRPH, POLR2G, TMED2, MYL6, CUL5, MYG1, RPS3, SLC39A10, PGM2L1, GTF2H4, LANCL2, LAMA1, RFC5, ANAPC7, OAS2, HSP90B1, SEPTIN2, KIF1A, HMBS, DCUN1D5, PPP1CA, GOLPH3, PAFAH1B2, KCTD15, MRPL44, NIPBL, PAFAH1B3, NDUFV3, XRCC1, TMT1B, ZNRF2, PITPNM1, NRP2, DHX37, EHMT2, SLC25A3, STARD7, SAMD4B, PCDH7, MCM3, ITGB8, DDX6, C2, PRKAB1, RASAL1, STAT2, POLR3B, ATF1, ALG9, PPP1R12C, TUBB6, MAEA, FOXK1, SUMF2, APOA4, FKBP7, NUP107, TACC3, HLA-DQA1, LUM, SCYL2, ERF, RPL9, WDR4, TMPO, CYCS, STK25, HDLBP, AACS, BIN1, CDK2AP1, FN1, GATD3, EI24, NUP153, UBE2G2, PPP1R10, HLCS, PXN, GAK, PDS5A, SPCS2, RPL18, KLK6, NLRP2, CHCHD2, ATG16L1, CPSF6, UBE4A, CTTN, OCIAD2, ABCF1, MRPL48, KIFC1, AHNAK, SLC5A3, PAX8, PPIL1, GALNT3, COL6A1, TBK1, TGFBRAP1, TFCP2, SSH3, A1BG, DDX56, RXRB, SMCHD1, SLC35B2, ARL1, KIF13A, NDUFS1, NQO2, MED17, AIF1, HLA-E, AKT2, MRPS12, EGFR, CS, FBXO21, MARK2, NCAPD3, BIRC2, PPIG, NUDCD3, CORO1C, MTMR2, POLR1G, AEBP1, GNS, OSBP, FRMD8, NUP155, DYNLL1, VPS52, TMED4, GNPTAB, RPL13A, DDB1, UHRF2, YEATS4, CXADR, SEPTIN7, MTCH1, IGFBP3, PSMB9, SUMO1, ERP29, SLC37A4, FADD, APPL2, RPL6, HLA-C, RPS10, SIPA1, HINT2, ACAD8, LAIR1, NDUFA12, APOC2, SPTBN2, NLRX1, MTAP, CUTA, BLVRA, POLR1C, SORL1, SF3B2, ITGA5, CREB1, NEDD1, DIP2B, ANAPC5, CADM4, PAIP1, DENND4C, DDR1, MRPL21, AAMP, RIF1, NOL6, AP2S1, USF2, ATP5PO, FCGBP, EFHD1, TAP2, XPO5, WDR1, EXOC3, TRAFD1, DDX51, EED, CA9, COX6B1, ANKS1A, RHPN2, EEF1E1, HLA-DPB1, FOLR2, ARID2, METTL1, TEAD3, TNS3, RCN3, KIF5A, MRPL39, HMGN1, CLEC11A, IWS1, CAPN5, HNMT, BANF1, PRSS23, TBC1D15, PFDN6, PPM1H, URB1, FAP, STARD10, CCDC86, NNMT, PNKP, SOD1, ZC3H15, SP3, HLA-DMB, USP15, NXF1, SON, SMARCC2, PSPH, RDX, HLA-DQB1, PDK1, EPDR1, SDSL, MRPS10, NUDT3, NFYA, MSRB3, DYRK1A, COL18A1, SP100, ALG8, DPP3, FAM114A1, STAT1, VPS37B, TMEM87B, RAP1B, RALB, BCS1L, MCAM, NUP35, CASP10, CBR3, BLOC1S1, SIRT2, TAP1, TRAPPC4, COPS7B, TOMM40, YES1, RANBP2, RNMT, CBR1, HYCC1, FIBP, INTS4, FOXP4, COX8A, PRPF19, RAB21, ARCN1, ILKAP, GSDME, NUP62, SERPINB6, IRF3, DNAJA1, DIABLO, ZNF451, CADM1, TRIAP1, PAK1, SERPINH1, FAHD2A, RIOK1, CBX5, DAP, KNTC1, CCDC93, CCT8, IDH1, TIMM50, BYSL, IGF2BP3, STOML2, TRIO, DDX54, HSPE1, PBX2, ASRGL1, CCM2, TMTC3, HAT1, MMP7, NFXL1, COX19, KLC2, RIPK1, RAB5B, GTF3C3, PRKRA, MED10, RUNX1, DOCK10, PANX1, PRKAA1, ZW10, NDUFV1, HMGA1, NAP1L1, CNOT2, BAG1, FTH1, NCAM1, PRP4K, TXNDC5, NUDT2, PACS1, INPPL1, NFYB, MRPL2, PCNT, AP2A1, RAC1, PGM2, NAPA, TXNRD1, HLA-DRB5, PPP1CC, NDUFS8, ATM, TRIM27, CIAO1, ALDH3B1, WDR75, PHLDB1, LEMD2, USP14, CDK4, CLIP1, PICALM, TRPM4, UNC119B, EXOC2, SKAP2, ATF2, H4C1, ICA1, RNASEH2C, DDX55, COMMD8, NAPG, ADARB1, RING1, VCP, WDFY1, ACAD10, PAAF1, TAF8, MX2, NDUFC2, LRPAP1, SLC30A9, RBM4B, AASDHPPT, STK39, THOC1, CNOT12, CWC15, ACTN4, MRPS9, CPT1A, PAK4, CAPN1, DPY19L1, KRT7, YAP1, PIH1D1, IMPA2, PTS, BBS1, RNF25, PLCB3, TARS1, FTL, PPIA, ATP2A2, APOM, WRNIP1, GPD1, CRYZL1, DBI, CSTB, CSRP2, INTS1, ARRB1, ALDH16A1, PAF1, COPS8, VPS37C, ARMC9, PCBP2, HLA-A, CCDC97, RTN2, PPP1R14B, AGR2, COXFA4L2, EXOSC3, S100B, TCIRG1, SLC11A2, BRI3BP, ANKRD13A, RGL2, SOD3, PAWR, ANKMY2, C9, NCKAP1L, DES, PEPD, ATG9A, GPSM3, RRAS, H1-2, UCHL1, HSPB6, CRYAB, PNKD, GRPEL1, EEF1B2, JAK2, CPVL, PPP1R7, ERCC3, PFKL, RRP1B, EIF2B1, LMAN2L, AHR, PGAM2, NAB2, ACSL3, DGKA, SLC38A2, H1-4, F13A1, SCIN, PRDX5, ITGAV, NOL7, CSNK2B, PHF14, NRM, RPE, WNT11, VPS11, DSP, NUP37, S100P, IRGQ, PFDN5, RPL7L1, TRIM26, SMPD4, ATIC, U2AF2, KIF21A, RPL37A, MAP4K2, TIMM8B, CBS, POLD1, IL4I1, KRT6A, RPP40, GART, ZDHHC5, LEMD3, EIF5B, MYADM, ZNF622, APP, ENOSF1, RTN3, NDUFS6, SEH1L, SLC12A7, H2AZ2, GLS, KLC4, RPS19, MPDZ, EEF1G, SLAIN2, CASP4, CHMP1B, CORO1B, PPP5C, OBSL1, XRCC5, OLA1, TJAP1, POLD3, PPP1R13L, ECH1, PSIP1, DHX16, RNF121, ANAPC1, FRYL, CIT, HLA-DRA, RPS6KB2, DDAH2, CFL1, KCTD14, PRG2, ITGA7, TNXB, PC, GALT, ARHGEF17, RAB35, ARL6IP4, PLAUR, RSRC2, MX1, HUS1, DHX15, GORASP2, SUOX, MED20, SMUG1, LRP1, RPAP3, ELMO1, APOE, TUBB2A, ATP5F1B, DAB2, EXOSC5, PSMC4, RBM7, CTNND1, EMILIN2, RPS9, SCAF1, ACOX3, SARS2, KLK7, TAF6L, BAG2, NUCLEOLIN, TBCB, ARPC3, TMEM33, LSR, RUVBL2, DCN, SF3B1, HSPD1, SCLY, ZNF787, PTPN2, TMC4, BLVRB, LYRM4, SDHA, SMU1, LETMD1, NHEJ1, RPS5, DDX23, SIPA1L3, DRAP1, FDX1, RICTOR, MRPL49, GNPDA2, RAB31, B3GAT3, C6, RPL10A, MRPL30, BRAP, CBL, TMEM119, NOSIP, TSPAN8, DCPS, CYP20A1, GPD2, GNE, GCLC, ARL2, TAPBP, NUMA1, FMNL3, MRPL11, NCKAP1, VPS41, PDCD6, POLR2I, RANBP9, VPS29, MORC3, YIF1A, DDX10, CKAP4, AGPAT3, UQCRFS1, PWP2, RPS18, DIP2A, ACAT1, MRPS18B, CCDC127, SUB1, FAU, BST1, POLD2, C12orf43, HIBADH, MYORG, TBC1D17, CLIC1, NFRKB, CCDC90B, DAXX, SLC3A2, CNNM4, HLA-B, APOA1, EHD2, LPXN, PTPN11, LANCL1, GPATCH1, TMEM106B, FAM111A, ADD1, VARS2, TANC1, CLIC6, IFT81, RBMS1, NADSYN1, NFKBIE, GMPR, RPS26, LIMS1, FARSB, CTSC, UBE2F, ARPC2, RPL28, GTF2H3, CCDC9, EPB41L5, DST, ADAMTSL1, FARS2, LYAR, NOVA2, STK38, HLA-DPA1, OTULINL, UBAP1, RANBP6, RPS6KA4, UTP20, FOXRED1, STT3A, LTA4H, CALCOCO1, OS9, RBM14, RREB1, PEX6, NMI, PFKM, GCA, MAP3K2, GANAB, SNRPC, SLC38A1, PLD3, CAMKK2, CBX3, STAT6, MAN2B2, RALBP1, FAM8A1, CPS1, GLO1, SIRAL1, DDX18, SNRPD2, NUDT4, NDUFB6, GOLGA3, PPP1R11, SSRP1, LSM2, ATP5PF, YIF1B, RAN, PPP2R5D, TMEM14C, UNC93B1, ZNRD2, EPS8L1, CAB39, RPS16, TBC1D1, SIRT5, MTA2, C11orf68, H3C4, VPS26C, COL3A1, ITPR3, RAB3GAP1, DTYMK, OCIAD1, USP28, USP16, IRF2BP1, SCRN1, PPME1, FCHSD2, HLA-F, OAS1, ALDH5A1, EIF4B, ABCB6, WDR46, MMAB, SFRP4, KYNU, RAB23, SUPT5H, ANLN, LRRC1, CHMP5, RBM42, COQ5, UNG, FCGRT, XPOT, AK3, CEP290, DYNC2H1, RRP1, CYP2S1, MRPL14, KRT80, SIAE, DYNC1I2, MED29, CMBL, OSBPL8, KRT1, PRIM1, SBNO1, VASP, MTX2, MYO1B, UBE2M, ZMIZ2, EP400, GABPA, TMEM109, OASL, HSP90AB1, AFG3L2, MACROD1, EML3, GMPPA, DEF6, COLEC12, CHLSN, TYROBP, APOC1, PRCP, VPS26B, ALDH2, TRIM29, GIT2, LTBP4, ACTR3, UPP1, ANKRD44, CIC, THY1, MAP2, MAPK13, SRGAP1, PSMD8, NSUN2, GMFG, TAPT1, RAB6A, MYO1G, TMCC3, CTSF, SDHD, ATP2B1, TTC9C, SIDT2, ZNG1A, OGDH, FKBP5, TLN1, MYH14, DCTN2, KRT75, YIPF3, TBCC, NCOR2, PIGO, SPATS2, SLC39A7, NCAPH, UBAP2, DCTN3, OTUB1, HSPA1A

Column: supp_gr.276378.121_Supplemental_Table_S2.xlsx-Oncogenes-RNA_Name
Caption: Supplemental Material
Genes (64): XPO1, GTF2I, KEAP1, IDH2, CHD4, NRAS, PPP6C, EEF1A1, MET, PPP2R1A, RAC1, RHOB, COL5A1, CDK4, PLCG1, NPM1, PIK3R2, IDH1, MAP2K1, GNA13, PTPN11, GNA11, MYH9, EP300, MYD88, GNAQ, FOXA1, MAPK1, POLRMT, MTOR, RHOA, ERBB3, ACVR1, CUL1, EGFR, FLT3, SF3B1, MYC, PCBP1, KLF5, PIK3CA, MAX, CDH1, ERBB4, AKT1, RXRA, PLCB4, RRAS2, SPOP, CTNNB1, HRAS, DACH1, CD79B, ERCC2, SMAD4, U2AF1, BRAF, SF1, GNAS, ERBB2, SOS1, NFE2L2, KRAS, FGFR2

Column: supp_gr.276378.121_Supplemental_Table_S2.xlsx-TumorSuppressorGenes-RNA_Name
Caption: Supplemental Material
Genes (81): TCF7L2, LATS1, FAT1, TSC2, CHD8, CTCF, CASP8, GPS2, BRD7, MAP2K4, APC, IRF2, KMT2A, JAK1, EPHA2, ACVR2A, CUL3, PBRM1, NOTCH1, KMT2C, VHL, CSDE1, ARHGAP35, EEF2, EP300, TCF12, SMAD4, TRAF3, DNMT3A, SIN3A, NIPBL, BRCA1, SCAF4, TNFAIP3, NF2, ZMYM2, CDKN2A, RASA1, MEN1, ATF7IP, TGFBR2, BAP1, SETD2, CDH1, SOX9, KMT2D, ARID2, STK11, PRKAR1A, NCOR1, THRAP3, TP53, CDKN1A, SPTAN1, RPL5, PDS5B, ZBTB7B, KIF1A, ARID1A, AXIN1, KANSL1, LATS2, NF1, PSIP1, TSC1, CDK12, ASXL1, FUBP1, KMT2B, CTNND1, PIK3R1, MSH6, MAP3K1, ATM, NSD1, RUNX1, RB1, PTEN, MGA, AJUBA, CREBBP

Column: supp_gr.276378.121_Supplemental_Table_S6.xlsx-Ribsome-Gene_Symbol
Caption: Supplemental Material
Genes (90): RPL29, RPL4, RPLP0, RPL14, RPL3L, RPL36, RPL17, RPS16, RPS3, RPL34, RPL3, RPL7L1, RPL10A, RPS27L, RPL22, RPS19, RPS6, RPS6KA1, RPS15A, RPL27, RPS6KB2, RPS7, RPS28, RPL21, RPL10L, RPS26, RPL37A, RPL41, RPS27, RPS6KL1, RPS14, RPL39L, RPS2, RPL32, RPLP2, RPLP1, RPL9, RPS6KA4, RPL7, RPS6KC1, RPS25, RPL35, RPS8, RPL26L1, RPL18, RPS18, RPS15, RPL6, RPL22L1, RPS13, RPL7A, RPL36AL, RPS27A, RPL15, RPS10, RPL8, RPS5, RPS19BP1, RPS11, RPS6KA5, RPL30, RPL13A, RPL5, RPS6KB1, RPS3A, RPS6KA2, RPSA, RPL35A, RPL31, RPS12, RPL12, RPL38, RPS24, RPS23, RPL18A, RPS17, RPL11, RPL24, RPS21, RPS29, RPL23A, RPL27A, RPL13, RPL26, RPS9, RPL28, RPS20, RPL37, RPL23, RPL19

Column: supp_gr.276378.121_Supplemental_Table_S6.xlsx-HSPA-Gene_Symbol
Caption: Supplemental Material
Genes (14): HSPA6, HSPA1L, HSPA4L, HSPA14, HSPA8, HSPA12A, HSPA13, HSPA1B, HSPA5, HSPA12B, HSPA1A, HSPA2, HSPA4, HSPA9

Column: supp_gr.276378.121_Supplemental_Table_S3.xlsx-NSCLC_Only-Gene_Symbol; supp_gr.276378.121_Supplemental_Table_S3.xlsx-NSCLC_Only-RNA_ID
Caption: Supplemental Material
Genes (1656): BCAT2, IRAG2, TMEM179B, TIMM22, YBX3, KATNB1, DNPH1, TAF6L, ASAP1, MED25, ALAD, DEF6, MARK2, LLGL1, FABP5, RPL22L1, AP1G1, CPT1A, GTF2E1, PLEC, GLE1, CADM4, LDHB, YIF1A, TMEM147, FIZ1, NFKBIL1, HNRNPK, PSME3IP1, MRRF, ABHD12, FGD4, HEBP1, CNBP, TMOD1, NDRG1, BANP, UBASH3B, JPH1, UBR5, POLR1C, COPS7A, PHLDB3, FAM111B, ALDH5A1, ISCA1, RAB23, PFN2, PITPNA, HCLS1, KLK6, AP2S1, NELFB, RPL30, VPS51, MPRIP, SSNA1, THEM6, POGLUT1, SKIC2, FKRP, TSPYL5, SLC44A1, GNB3, DHX34, FXR2, PLOD2, MTFR1, FLOT1, RAB6A, GTF3C4, NXN, OSBPL11, MED11, CAPNS1, WDR59, CLUH, ACADVL, EIF3K, LENG8, U2SURP, CSNK2A2, PPP1R37, LPCAT2, PDCD2L, STIP1, AURKB, CEBPG, PAK2, PYGB, KIFC3, ETV6, TGFBR1, HSDL2, MRPS22, SIX5, PLCB1, AXL, HSP90AB1, RPS25, TOPBP1, CPOX, DNM1L, ARHGAP35, RELB, MRPL48, TRPM4, PSG3, SLC37A4, SURF1, MTDH, TUBB6, CDC26, PLSCR1, LYN, ZBTB14, MON1B, RRAS, MED20, GRHL2, SEC62, GPATCH1, GDA, PTPN6, POLR2H, TBL1XR1, TRMT10C, RAD23B, C12orf57, PSMF1, PLEKHA5, PGM2L1, IL18, VASP, BPHL, CCDC86, COTL1, RFC4, TMC4, CNPY3, ARL2BP, USP20, NUDT16, PICALM, BAG6, SLC25A25, TOM1L2, ZNF845, CSNK2A1, PHF23, LACTB2, RPS19, TMEM132A, ENO3, XXYLT1, RECQL, ARHGEF17, AP2A1, EML3, NPAT, DCUN1D1, CMAS, DNAJA2, TXNDC17, PPP1R10, RSF1, PTK7, COX6C, SLC33A1, QNG1, RPL35A, EXOSC6, CTHRC1, NUCB1, ETHE1, OPA1, NCALD, SYK, ECI2, PRKD2, TPMT, SYMPK, ZHX2, NUP93, RDH13, SNTB1, DIPK2A, RPS20, POLR1G, CDV3, KPNA4, PARP14, PNKP, TRAPPC6A, FAT3, GSK3A, MACROD1, TBCC, PRKDC, LSR, PPP4R1, AASDHPPT, GARRE1, RAP1GAP2, MTSS1, GINS1, PHB2, LRP5, SLC31A1, LYPLA1, PCCB, RBM14, FOSL1, ZNF581, NUP214, ZBTB10, USF2, DNAJC19, STARD10, DUS2, KAT5, LPCAT3, AMFR, POP1, UQCRFS1, ACAT1, TUBB2B, H2AX, EIF5A, THAP11, TXN, C4A, SREBF1, PRRC2B, OSBP, DEK, CTSC, ABR, PLEKHA4, GTPBP2, CDCA5, AMOTL1, PHC3, LAMTOR1, DLAT, APOE, RIPK2, STK38L, ITPR3, NUDT21, PTRH1, FASTKD5, EDF1, LAMA1, WWP1, SQLE, BRD2, MT1G, ABHD17B, ILRUN, FOLR1, SSR3, ECT2, PLBD1, FTO, FGFR1OP2, NIBAN2, BICD2, THOC1, FDX1, GPR107, SHCBP1, ATF6B, TDP2, NUP153, RSRC1, PRPF4, ZNF318, TRIM26, SACK1H, TTF1, GSN, GFM1, TLE4, PCNA, TRA2B, EML2, DCUN1D5, SRR, STRAP, EFR3A, GSK3B, AFG3L2, ESF1, FOXJ2, CDKAL1, PIEZO1, ABHD10, RNF214, FPGS, MGME1, WDR74, CEP57, H1-10, TSPAN9, CEP97, GPCPD1, GABARAPL2, PAX1, RPS18, RUVBL1, PARL, TYMS, IDH3B, TNIK, STRN4, CBL, POLD3, DSTN, FRMD8, SRPRB, COX17, DAXX, RRBP1, MLYCD, EIF2A, POLR2I, DTNBP1, GCLC, CHD9, BLVRB, EDC4, PSMG4, FXN, PDCD10, TMX2, ECH1, RAP2B, GAPVD1, CWF19L2, SLC1A5, NDEL1, SPCS2, TEX10, MMUT, PPME1, SLC35B2, CMSS1, PAFAH1B1, ATP13A3, MFN1, CEACAM6, TBC1D2, MRPL13, ARMC8, TPD52, MRPL49, PLCH1, TUBB4B, CNTROB, BBX, H1-5, APOC1, MBOAT7, ME3, CA13, CTU2, FCGRT, LENG1, CAPN5, TRIM27, PRPF31, PRPF8, RNF7, ENG, NDUFAF6, RABGAP1, PABPC1, APMAP, NUTF2, PRDM10, SPTAN1, ZFAND5, POLE3, RABL3, TLE1, GMDS, TF, RCOR2, CHEK1, SIRT2, CD9, HMGA1, POLA2, PHLDB1, STAU2, RAPGEF1, TGS1, TRADD, SDCBP2, ZW10, TULP3, GMPS, CPSF1, ATAD2, ALDH1A1, DBR1, ELAC2, JAG1, COG8, RXRA, SDCBP, HSDL1, ACTMAP, TRAPPC9, SNRNP48, AP2M1, GOLM1, CTNND1, GYS1, SCO1, C8orf82, ATL3, UBA2, JAM3, PHKB, RPS9, SHMT1, ETS1, CLASRP, MRPS18A, SIRAL1, GNB4, DPH1, MDC1, YIF1B, RPL7L1, PPP1R12C, NEURL4, SURF4, PLA2G15, NCBP2, WDR81, PVR, VAV2, ANO1, BUD13, SERPINB6, UCK1, SPTBN4, LTBP3, MYADM, RPL7A, PLD3, EPHA6, OXR1, MRPL51, ZFTRAF1, CYB5B, PPIL1, PHC1, DLG2, NUDT3, PCF11, SLC7A6, CLP1, VPS52, BCAR1, TM7SF3, ST14, PRKCG, RBM4, MVD, MCAM, MYL12A, NUDT8, DCAF13, LRP6, DDAH2, CHRAC1, NDUFV1, MED30, NUP62, DYNC1LI2, DCPS, ARRB1, GSE1, EEF1G, TRPV2, TOR1B, NSMCE2, SHPK, RASA2, NOSIP, GLOD4, PRPSAP2, POLR2G, CDKN1A, SPIN1, ZZEF1, YTHDF3, DPP3, CYTH2, POP4, REXO4, FBXO45, SERPINH1, FXR1, XRCC1, TATDN1, FZD6, CHD7, ALG10, PAFAH1B2, EED, POLR3F, ENY2, HLTF, RAB1B, MRPL50, ARRDC1, YARS2, PLD1, FTL, C6orf132, FNBP1, LEMD2, RRS1, EI24, CDK9, CDC42BPG, LPP, TMEM160, MED27, MEGF8, ASPH, GANAB, KIFC1, NDUFB5, TRIM16, SLC25A11, INPPL1, TRAM1, MROH1, CNOT3, DPP7, STK3, TAPBP, NADSYN1, PLEKHF1, ABCF1, CRNKL1, VAC14, H1-3, TMEM238, TFG, GSDMD, MRPL16, ARFGEF1, CLPTM1, PRIM2, NUP88, NOTCH1, RABEPK, RPL13A, LIN37, RESF1, BOP1, MAPK14, MED17, DDX10, SENP3, ERCC2, PFAS, BCAM, NOL7, EMP3, TERF2IP, TFRC, CTU1, RBM18, NDUFV2, TFPT, TMEM68, KDM5A, FAM162A, RNF167, PLAUR, SNTB2, COMMD2, VRK3, PRNP, IPO8, DERL1, SNRPD2, CORO1B, ELOVL5, RBBP9, GSTP1, COX6B1, RPL13, CAPN1, ZNF451, SLC7A6OS, RAB14, TMEM38B, SLC3A2, SIRT5, TMEM230, FEN1, PTS, GOLGB1, TMEM223, SDHAF2, MCM3, CWC15, PSMB9, ZNF462, NRM, CCNL1, PTGES, POLR2C, ATRN, UQCRB, DHX16, CIAPIN1, MLF2, ASS1, PFDN6, IMPA2, CPNE3, INTS5, NAT14, EIF4A2, KRAS, LIG1, CFL1, C6orf47, TCEA1, LRATD2, CTSF, TFAP2B, TRIM28, ATXN1, C1S, ZNF8, RNF5, RBM42, APLP2, TRIM14, PKP2, PIK3R4, ESAM, PPP6C, NECAP1, SEC16A, ACAP2, SRXN1, SNX16, PSMB10, CASP1, NIPSNAP3A, TASP1, NXF1, C19orf47, NOVA2, MTMR2, ARHGAP32, SEC61B, DTD1, CDK5RAP2, TSC1, KLC2, NAA35, PPP2R5D, IRF3, WRAP53, STX8, DRG2, RXRB, DAB2IP, LPIN2, TTC19, SIAE, THBD, CHD4, CD47, MBNL1, ARHGEF1, MTA2, ZNF574, SLC39A7, POLD4, FKBPL, LRRC1, NQO2, PSMB6, GAN, PSMD7, MRPL11, USP14, CYBA, EHBP1L1, RAB2A, PRDX5, IMPA1, SNRNP70, SSR1, TAF1C, ZC3H18, FERMT1, CD2AP, SRPK1, ERC1, MRPS12, ISOC2, TUBB, BPNT2, DHX33, NOP56, SLC7A5, MED29, RASSF2, SF1, MEN1, MED22, ALDH3B1, AUH, RCN3, STAG1, SERPINB9, OTUB1, PDP1, BDH1, CDS2, RUVBL2, PHF20L1, SPECC1, U2AF2, KLC4, H1-4, UBE2M, TRIM29, MAD2L1BP, FAM76B, PLEKHG2, TBC1D22B, EPPK1, DERA, CLNS1A, MRPL3, PHPT1, DHX36, VAPA, KHDRBS3, MIS12, SPAG1, LZTS3, HYOU1, ACAD8, GDAP1, RANBP10, TMEM11, CCND1, GAPDH, IGF2BP2, RPS6KB2, PATL1, CDKN1B, PLXNA1, NUDT19, E2F4, UBXN7, TBC1D17, MRPL41, UBR2, TIMM10, CDYL, EPB41L3, CCDC82, VPS13A, EHD2, VPS4A, TRIM38, PDIA5, MCM2, RUNX2, SH3GLB2, LSG1, HSD17B8, SLC12A4, RPAIN, CPNE7, NDUFB4, ZDHHC5, CCDC9, UAP1L1, SAMD4B, GPI, ERGIC2, MYH14, UMPS, CEACAM1, ANKRD27, SNRPB, METTL16, TMEM70, QPCTL, TERF2, TSR1, PTAR1, IL1RAP, TRAPPC1, CCDC90B, CCDC50, URI1, HSPA5, RAB30, EPN1, RPL8, HNRNPUL1, ERF, C2CD2L, NCOR1, GPRC5A, BAD, DDX19A, CSNK2B, ATF7IP, UBE4A, EEF1D, PAK1IP1, ACAD11, STMN2, BLTP3A, CRK, REXO2, ALDH3A1, RPS16, ZBTB38, COL5A1, ARMC1, SNRPA, CAMSAP1, CNOT1, TMX4, KDM2A, SPTLC1, GPAA1, C1QBP, ATP1A3, EEF1E1, ZBTB11, PC, ING4, TDRD7, B3GAT3, PAAF1, MTCH1, TCIRG1, NDC80, CLPB, AIF1L, SLC23A2, RNF121, SIPA1L3, TK2, DDX6, ATP6V1A, TMEM143, ASRGL1, USP5, SIPA1, FAM111A, STX5, NFKBIE, PPP1R11, DDX19B, ALG9, HMGN4, XPO5, BCL3, MYH10, SNAPC4, SPHK2, PSMD8, CHMP4C, CUTA, TRAPPC4, AKT2, NUMBL, SCYL1, ALG2, ZC3H4, PLCB3, PET117, NMD3, USP22, RDH10, PPP2R1B, DNAJC13, GAS7, LCN2, NANP, MAVS, HABP4, KIF1C, C9orf78, RPUSD4, SORL1, ACSS1, DNM1, RAB31, AGO2, LTBP4, NCOA2, HSF1, TRPT1, NDUFA3, RPL24, ALG8, PAK1, EPHB3, TIMMDC1, POLR1H, RPS3, RIPK1, KMT2B, AP5S1, CIZ1, TJP2, DHRS7B, FARS2, USP10, BKGD, PHF1, LSM14A, PRMT1, KIF16B, BTN2A1, TRPS1, ALDH3A2, MAP2K3, RING1, PMPCA, GEMIN7, UBE2S, GCSH, KLC3, RAB7A, CAP2, ATP6V1G1, PPP1R13L, MRS2, EMC6, KIF13A, AGPAT2, ANKFY1, NANS, CNOT12, PHF2, ABT1, DCP1B, PSMB7, TJAP1, AMOTL2, OSTF1, WDR62, UBAC1, ATP6V0D1, SIDT2, FADD, CHCHD6, ABL1, PRSS23, ZFP91, ACTL6A, INCENP, UGCG, MCUR1, SSRP1, GNAO1, CPSF7, EHMT1, MAGOHB, C11orf68, IRF2BP1, RAD21, EPS8L1, TPI1, PELP1, NCK1, POLR2A, SPG7, GLG1, UBQLN1, RABAC1, NDUFA8, CRYBG3, DERL2, DDX28, SHKBP1, HPS3, PTPN2, STOM, RBM12B, GPT2, SYVN1, TMEM134, TOMM40, NDUFA9, CTSV, XRN1, C2CD5, RAI1, PARP9, AKT1S1, TSEN34, PFN1, EHHADH, TMEM245, GEMIN4, SLC43A3, VAMP2, EIF1AD, VPS16, PLS1, RPS10, MAN1B1, SLC25A32, RAD51AP1, ATP2C1, ZSCAN18, NFAT5, SARS2, CA1, HSPBP1, EXOSC4, FCHSD2, NUP188, NAA20, RAB4B, PSMG2, NDUFB9, EMSY, HNRNPL, PZP, CKS2, POGLUT3, EPN2, COQ9, MIX23, RPS6KA4, TRMT112, ANXA1, NDUFAF5, FTH1, SLC27A4, MED9, PSAT1, RTN3, ZNF507, GLO1, ALCAM, RIOK1, LYRM4, TBCEL, PRPF19, VPS35, GOLGA1, SF3B3, RHPN2, CES2, EMC8, ATP11B, VPS28, SYNGAP1, HNRNPUL2, VCPIP1, NOL3, SMG9, TRAPPC2L, ST3GAL4, SIRPA, ALKBH5, GTF3C5, UQCC2, DCBLD2, TAP2, KDELR1, FAM91A1, H2BC14, PBX2, SET, WDR46, PHLDB2, ZNF706, EEFSEC, PPP1R2, MIMS1, RPL26, AKAP10, PLCG2, RNMT, OPLAH, CDH3, GGH, NBN, SUPT5H, PTGR1, RPS5, FNDC3B, KMT2A, ELP5, YAP1, HMBS, PANX1, SCAF1, PTPRM, RDX, TOP3A, MBTPS1, GOT2, ESRP2, NAE1, CEACAM5, TIGAR, RPL35, ETFB, BAX, MCM4, DECR1, NUDCD1, ZNF446, ABHD16A, FBL, ANAPC2, BICD1, EXOSC2, NDUFS8, PEPD, UVRAG, TMEM63B, COPG1, EHD1, SNX30, DTX3L, WNK1, MCM8, SACK1G, TMEM135, NOL8, CBFB, TEAD2, RPS11, BSPRY, RPL18, PANK2, ATP6V1C1, DSCC1, NAPB, MRPS18B, TPRN, YEATS2, KCNN4, HEG1, FADS2, ZNF384, ZFAND3, DST, MGLL, TWSG1, ZC2HC1A, EIF4A1, DVL3, DDX47, SNX5, STK38, CDC5L, SHANK2, PPP6R3, ZNF428, WBP11, MGST1, H2BC1, SEC23B, ZFHX3, VPS13B, CRAT, DHX38, PPP1R18, RANBP9, VPS26B, SURF6, UTP23, CHMP1A, ATP2A3, ENDOG, WDR5, SETX, ITFG1, RELA, TMEM41A, GYG1, MPHOSPH6, PSMC4, HMCES, DNAH9, CENPV, YWHAE, BLOC1S5, CHMP1B, NCAPD2, BRD7, COG4, ARHGDIB, SEH1L, TRMT6, DDX39B, CDH1, TM7SF2, MME, WWOX, CA2, BCAT1, PEX6, EIF2B5, BAG2, AARS2, BRPF3, ACAD9, DDX31, OTUD6B, ZCCHC3, CHD3, UBE2G1, SRSF8, ANP32B, FLRT3, RABL6, THYN1, GPS2, UBXN1, MRPL2, FOXRED1, TNFRSF1A, CMTR1, SMCHD1, TAP1, ERCC1, ZNHIT2, PAFAH1B3, EXOSC5, ITFG2, ACSF3, SLC29A1, YWHAZ, ZNF618, SNX4, USP28, FSTL1, PAF1, ACTN4, FYTTD1, WWP2, PUS3, MAF1, ARHGEF12, FLII, TIMM8B, STX3, HEATR3, RNF139, PAK4, ATG3, SNX15, SMC2, NFKBIB, SMG6, NUMA1, ZNRD2, ZFPL1, LONP2, EIF3E, FAM8A1, HDHD3, MINK1, CRYAB, RPA1, ENPP4, MICA, BCKDHA, C8orf33, PPP2R1A, NEU1, BLOC1S3, PDCL, TP53, EMC2, VPS53, TGIF1, RGL2, FOXP4, NCAPD3, H2BC11, MAPK7, NXT1, CENPQ, OPA3, ATG2A, BIRC2, COMMD5, TUT1, SEC61A1, LTBR, RAB38, GFUS, TMEM126A, RPL10A, KCTD15, ARPC5L, ODF2, SF3B2, NLRP2, GOLT1B, ENOSF1, PRR12, RASSF8, BCL2L12, GABARAPL1, TAX1BP3, CPNE2, GOLIM4, MYBBP1A, PCNP, DNAJC25, GRAMD1A, CST3, PGK2, OGFOD1, FKBP15, PDCD5, C1R, STXBP1, HSPA1A, NSFL1C, DHODH, RNF13, FKBP4, OVCA2, RBM7, ITPKC, THY1, CORO2A, SRSF3, GINS3, COPS3, LSM2, MRPS10, DDRGK1, CADM1, PPP1R16A, TBC1D23, BRMS1, LENG9, EIF3H, ETNK1, RBCK1, POLD1, FAM120A, STX17, LDHD, PLEKHF2, PIH1D1, UBE2L6, IRGQ, ATXN1L, NOP2, GAPDHS, PTGES2, STRBP, TIMM50, SCRIB, VWA5A, CPNE5, ESRP1, RBP1, HAUS5, SNAP25, MRPS35, SNRPC, NAPA, FKBP1A, MRPL21, ITGB5, MRPL47, CYP2S1, GNAQ, FAU, NIP7, MPZL2, KPNA1, PALM2AKAP2, TONSL, MRPS2, NCAM1, GTPBP8, GMFG, SSH3, PTMS, PPFIA1, HSPA1L, PSMB8, FUBP3, SLC2A3, DPAGT1, TBC1D20, FHOD1, GALNS, EHMT2, RB1CC1, BYSL, TOR1A, RABEP1, TUBB3, FADS1, CCS, RPL12, PEX5, AHNAK, PPP1R14B, NCBP1, FAM89B, FKBP2, SACK1B, APRT, SMC4, ACOT13, VARS1, NDUFC2, CASP4, UBE2V2, DRAP1, ENTPD6, RPP40, PTDSS1, AAMDC, PUF60, CUL5, MAP2K4, H1-2, EXOC2, NLRX1, TBCB, PTBP3, ITPR2, AK1, INTS4, RIN1, PROS1, ARRB2, EIF4G1, VARS2, LRRC8A, ARL2, TRAF2, MRPS26, LPXN, YES1, BCL9L, PCYT1A, PPP5C, SYTL2, ARAP1, E2F3, LRSAM1, SPINT2, SMC5, RPL28, TOMM6, FERMT3, MYLK, MRPL15, STT3A, N4BP1, RRP36, ATPAF2, TCF25, ISY1, GOLGA2, ITPA, SART1, CCDC91, PRRC2A, CHORDC1, AGPAT1, IARS1, RNF20, NARS2, DHCR7, GAB2, TAF8, CENATAC, PPFIBP1, ARCN1, RALBP1, CTTN, NQO1, FKBP5, RREB1, COX4I1, H3C1, FLCN, UBA5, PSMD2, LYPD3, QSOX2, ZNF787, BANF1, COPB2, TSKU, VPS11, RAB12, TRIM32, CST7, TAGLN, ERP44, INPP5K, VPS8, DVL2, DDR1, EXPH5, CENPT, HSPA8, WRNIP1, AIP, CTCF, PLCB4, UNC93B1, MYO1C, MRPL14, PDPR, TBC1D13, NIT2, CALB2, PABIR1, EMC10, TGFB1, PPT2, RNF169, PRCP, KARS1, MSL2, ATM, ENO2, ALG3, NR1H2, PTK2, SPAG7, MNT, PPP1CA, RALGAPA2, PACS1, MCCC1, NCS1, ZHX1, PDF, RAB6B, CCDC97, INTS8, GNL1, CMC2, TRUB2, PTPRA, IGHMBP2, SNRPB2, RMDN1, LRCH3, NOB1, ZNF148, CEP192, NNMT, UBOX5, FIBP, IST1, RNASEH2C, CYRIB, DAPK1, NTMT1, ANKRD11, CLIC1, CENPB, MRPS28, NCEH1, TTC9C, TAF2, ALDH16A1, ATP1B3, YIPF3, RPL7, TSLIG3C, RAD9A, GPSM1, SERPINB1, ENDOD1, TAPBPL, GTF2H4, DPF2, DNAJB11, NELFE, TUBB2A, TXNDC5, CTSL, ANKS1A, PRP4K, KDM1B, ZNF444, DLG1, ATP6V1H, PSMD5, ZNF579, NFRKB, GZF1, EPS8, AARS1, PLD2, RPN1, CDCA3, TMEM109, CIC, ATN1, CHMP2A, CEP89, SPTBN2, TEAD3, DYNC2H1, ZNF460, M6PR, ADISSP, BRD3, NAA50, PPP6R1, SURF2, ABCF3, CFDP1, XRN2, STK35, GRWD1, NAPG, YBX2, CYC1, SAE1, DDB1, COPS5, PITPNM1, H4C1
